Paper: PMC10021944
Gene lists read by software from the paper's tables and supplementary files (Rummagene). Names were converted to human gene symbols, whatever the organism studied; row order is not kept.

Column: 13046_2023_2642_MOESM6_ESM.xlsx-proteinGroups-Gene_names
Caption: studies indicated that circRNA could act as a protein scaffold to regulate protein function [**5**]  Additional file 6: Table S5. Candidate proteins extracted by circMMD sense probe
Genes (239): ACADVL, ACLY, ADD1, AFF4, AGO2, AHNAK2, ANKZF1, AP2A1, AP3M1, AP3S1, AQR, ARHGEF2, BZW2, C1QBP, C1orf35, CANX, CAPRIN1, CC2D1A, CCT2, CCT4, CCT5, CCT7, CDC5L, CEP170, CHTF8, CIRBP, CLTC, COPA, COPB2, CORO1C, CPEB4, CPSF6, CPSF7, CRYZ, CYFIP1, DAZAP1, DCD, DCLK1, DDX20, DDX41, DDX47, DDX55, DDX6, DEK, DHX29, DHX37, DHX8, DICER1, DLST, DNAJB1, DNAJC9, DNMT1, DRG1, DSP, DYNC1I2, EBNA1BP2, EEF1A2, EEF1B2, EEF1D, EEF1E1, EFTUD2, EIF2A, EIF2B4, EIF4G2, EIF4H, ELAVL1, ERH, ERI1, ESYT1, ETF1, EWSR1, EXOSC7, FAM111A, FAM120C, FKBP3, FLOT2, FTSJ3, FUBP1, GDF15, GEMIN2, GLYR1, GNL1, GTF2F1, GTF2F2, GTPBP1, GTPBP8, HBS1L, HDLBP, HLA-C, HLTF, HSPA5, IARS1, IFIT2, IFIT3, IMPDH2, KARS1, KHSRP, KIF2C, KIFC1, KPNA2, LARP1, LARP7, LGALS7, LRPPRC, LUC7L2, LUC7L3, MARK2, MARK3, MEPCE, MKI67, MORF4L2, MOV10, MSH6, MTDH, MTREX, NACA, NARS1, NKRF, NSUN2, NUDT21, PA2G4, PABPC4, PABPN1, PATL1, PC, PCBP1, PDE1C, PDS5B, PHAX, PNKP, POLR1C, POLR1F, POLR1G, POLR2L, PPP1CB, PPP1CC, PPP1R18, PRPF19, PRPF3, PRPF4, PRPF6, PRSS3, PSIP1, PTBP3, PTCD1, PXDN, QKI, RAB11FIP1, RAP1GAP, RBBP6, RBM14, RBM26, RBM33, RBM39, RBM42, RBM7, RCC2, RDX, RECQL, RLIG1, RO60, RPL11, RPL13, RPL15, RPL17, RPL22, RPL23, RPL29, RPL30, RPL35A, RPL38, RPL5, RPL6, RPL7, RPN1, RPP30, RPS16, RPS19, RPS20, RPS23, RPS25, RRP12, RTCB, RTRAF, S100A8, S100A9, SAMD9, SAMHD1, SARNP, SART1, SF3B1, SF3B2, SLTM, SMC1A, SMC2, SMC4, SMN1, SNRNP200, SNRPA, SNRPB2, SNRPD1, SNRPD2, SREK1, SRP68, SRP72, SRPK1, SRPK2, SRPRB, SRRM1, SRSF10, SRSF5, SRSF7, STRAP, SUPT16H, SUPV3L1, SUZ12, SYPL1, TARBP2, TARS1, TBC1D10B, TFRC, TKT, TOE1, TRIM28, TRPV2, TSLIG3B, TUT7, TXLNA, UHRF1, UPF1, UPF3B, USP10, VAPA, VARS1, WBP11, XAB2, ZC3H15, ZCCHC8, ZNF207
